Paper: PMC5955114
Gene lists read by software from the paper's tables and supplementary files (Rummagene). Names were converted to human gene symbols, whatever the organism studied; row order is not kept.

Column: oncotarget-09-23695.nxml--Potential_targets
Caption: the other lncRNAs expression and prognosis of corresponding cancers, such as HOTAIR [22], H19 [2**3**]  Summary of CCAT1 with their potential targets, pathways and related microRNAsBcl-xlBMI1c-MycCPEB2HMGA2hnRNPA1HOXB13SPRY4P53
Genes (6): BMI1, CPEB2, HMGA2, HOXB13, MYC, TP53
